Paper: PMC9883278
Source: Rummagene, which extracts columns of genes from supplementary tables. Genes are given as human symbols even where the study used another organism, and not in the table's order.

Column: main.nxml--Gene_symbol
Caption: upregulated and 11 were down-regulated compared to controls in the CoD24mo group (shown in **Table 1**)  Sixteen differently expressed genes between the CoD24mo cases and their controls (DEG ordered as in Fig. 1)RPL9ADMBHLHE40PHLDA1IRF4KLHL21VASNMIDNID3TRIB1CDKN1APAX8-AS1CCSER1HEATR6FADS1
Genes (14): MIDN, CDKN1A, ADM, FADS1, VASN, HEATR6, KLHL21, TRIB1, IRF4, ID3, CCSER1, PHLDA1, RPL9, BHLHE40

Column: mmc1.docx-0-
Caption: Multimedia component 1
Genes (59): HES1, CORO1C, TPM4, INSIG1, ARAP2, NME9, GCNT2, FRAT1, ANKEF1, CBR3, MTMR8, DCLK2, LTBP3, SLC5A3, SLC10A3, LAT, KLF3, HERPUD1, SLFN13, RPS6KL1, PDK4, CDKAL1, COL11A2, UBL3, CENPP, ZNRD2, GLMN, AVIL, CD55, SELENOS, NUDT13, EVI5, GMCL1, CPSF3, ISYNA1, GBP7, TADA2A, ARRDC2, FBXO15, PM20D1, RAB7A, DRC10, TUBB6, ADRB1, ZNF726, KLF11, IGFBP4, GBP1, NRDE2, L3MBTL3, MACIR, N4BP3, GALR2, ZNF100, TRIM58, C1orf115, TUBB4B, BBS12, THRA

Column: mmc1.docx-0-1
Caption: Multimedia component 1
Genes (24): LTBP3, CROT, GBP7, SUCLA2, ZNF100, TMEM117, EVI5, LAT, MTMR8, SLFN13, ARAP2, TMEM250, CENPP, NRDE2, KLHDC8A, GALR2, RPS6KA6, ISYNA1, NME9, RTTN, FBXO15, RPS6KL1, AMZ2, THRA
